Paper: PMC11593234
Gene lists read by software from the paper's tables and supplementary files (Rummagene). Names were converted to human gene symbols, whatever the organism studied; row order is not kept.

Column: cells-13-01920.nxml-Table_6-Gene
Genes (27): ACVRL1, ADIPOQ, CAV1, CBS, CHDH, CSGALNACT1, CYP4F2, DIO1, DIP2B, DPYSL5, FBXL20, GPD1, GPR68, HAP1, HRH2, ITGAM, KCNB1, LILRB3, MTM1, NPPA, PPY, RAB11FIP1, RNF152, SLC12A1, SPTBN4, TLR6, WDR1
